Source: Rummagene, which extracts columns of genes from supplementary tables. Genes are given as human symbols even where the study used another organism, and not in the table's order.

Genes (10): ACTB, ARG1, GAPDH, IL10, IL6, MEF2C, MRC1, NKX2-5, TLR4, WNT10B
Column: SCT3-10-385-s001.docx-1-Target
Caption: for 2 hours at room temperature prior to primary antibody incubation at 4°C overnight (**Supporting Information Materials and Methods**)  Appendix S1: Supporting Information  Click here for additional data file

Paper: PMC7900595
